Paper: PMC13584868
Source: Rummagene, which extracts columns of genes from supplementary tables. Genes are given as human symbols even where the study used another organism, and not in the table's order.

Column: v1.xml-Table_3-Rotated_factor
Genes (8): ATP5PF, F3, F7, F2, F10, F8, F9, F5
